Paper: PMC12800728 (part 2 of 2)
Gene lists read by software from the paper's tables and supplementary files (Rummagene). Names were converted to human gene symbols, whatever the organism studied; row order is not kept.

Column: IMCB-104-7-s002.xlsx-Supplementary_table_6-Unnamed_13
Genes (1222): PLEKHA4 ANK1 NEDD4L LRRC20 TG ZNF496 ZNF398 HDX DDX19B SH3KBP1 CHSY1 MARS2 CLASP1 PTGS1 CNNM4 PRSS16 ZNF236 CENPS-CORT RBM46 GSPT1 DISP1 SEPTIN9 MTA2 CMTM6 NRROS ZZEF1 ATRX GRN SBF1 KMT5A UBOX5 TYSND1 JCAD SACK1H HSPB6 CHD2 TIMM17B IL6R ACLY CASK IPCEF1 AMZ1 RAB5IF FYN SLC12A7 KDF1 MED12L TMEM254 STK10 NOTCH2 PDZD4 HMOX2 PRORP ATP5F1A ELN TBC1D19 TEKT4 GLIS2 KCNQ2 ARHGAP4 ATP13A1 JADE3 TBC1D2B DAB2IP GON4L MAP1LC3B ATP23 SP3 ZNF789 MAPRE1 ALKBH5 KBTBD6 CHST1 ANKRD36B XKR5 MESP2 VAMP3 SIPA1L1 DHRS4L2 RNF220 NDUFA1 TBXAS1 AP1G1 UCK2 CREM TBCA KIRREL1 DHX16 POU3F2 ZFHX3 PRKACB ENPP6 CSPP1 CD37 PYM1 UHRF1 MAT2B SFI1 RBBP7 CLDN3 GRB10 TMEM164 KCTD14 SQOR BLOC1S4 WNT7A FNTA TMED1 TBC1D13 SLC15A4 PHF2 IL12RB2 LRIG1 ACTR3B ZFX NEXMIF TET3 TMLHE NLRP1 KIF22 CENPI PDSS1 SMURF1 AMN1 TRIM41 SBNO2 RBMX NAPG INPP4A ETV6 THAP7 GDI1 PLEC LDOC1 KCNH2 ASB2 ACSS3 MIER1 ZNF414 SMCO4 BPGM JPH3 KDM4A SLC25A53 OTUD5 LINS1 ZNF707 TLK2 MEST SETDB1 WNT7B DCTN5 RPS6 GSPT2 DKC1 ELMO1 SPOP PRDM14 WDR86 TIGIT LRRTM3 ZNF41 PPIL1 HLX SLC25A14 XKRX CXorf58 FBLN5 IGF1R DCP1B P3H2 ELL3 SLC3A2 DRD4 ITGB1BP1 CCSAP MAFG B3GNT8 WNK2 GABARAP GPATCH8 YBEY KRTAP5-1 SYP SMIM17 MAGED1 GTPBP1 MAP2K4 ZNF592 SPIN2B GATA2 ZDHHC17 NMRAL1 PDE9A ADAR S100A2 RUNX3 SUN5 ZNF184 NME3 PIM1 TTLL5 SEMA5A ZNF484 ZNF57 FAM110C TCP11L1 ZNF43 TAFAZZIN SGCE ZBTB38 ZNF449 TNFSF8 RBM6 SCN5A FBRS SH2B2 CASD1 FAM9A DGKK AMZ2 DLG4 PPARGC1B RIPOR2 KCNA6 CHIT1 PRKG2 NADSYN1 SPATA13 TNFSF12 TRIM68 TMEM200C ACO1 DCP2 PDHA1 PDE1C ZNF696 DDX3X ZNF233 CTLA4 NAALADL1 FAM117A TTC9 RALGDS CYRIB BLTP2 DOLK TOE1 KLHL34 RPL19 CCL4 NLRP3 GOT2 TMEM18 CTNND1 SYPL2 ZW10 FXR2 TMED4 NCAPG2 ZNF333 CFAP95 CTDSP2 PRPS2 VKORC1L1 TMEM63C PAG1 SLC38A9 SPINK9 DRC9 INTS1 ADARB2 GNAQ NKX1-1 PARP16 FKBP5 TSPAN6 EVL RASSF5 SEC14L1 HSD17B12 MAF PHF12 TNS1 RAP1GDS1 TCF20 LZTFL1 RPLP1 SMC5 MACF1 SLC7A1 ADGRB1 PLIN2 MPV17L2 CENPVL3 PHF8 LDLRAD4 ERCC6L PRDX4 SIRAL2 POTEC WDR70 IKZF3 RXRA BARX2 DACT2 PCDHB16 GALM PHACTR2 UCKL1 ATP5PD TASOR HOXB2 PEX10 POTEB MZF1 B3GNT3 DAG1 INO80 FNDC10 CCR4 EIF4ENIF1 NCCRP1 S100A7A MATN1 APEX2 SLC25A36 LONRF3 RCAN3 NFATC1 ICA1 TMEM132B NKX2-3 C11orf21 MYL5 NKAIN2 HSPA9 CACNA1C LAMP2 RPA3 TSPAN31 NUDT18 ZACN CISD2 UBR5 PSME3IP1 HMGN1 PRAF2 SRF GRIN2B SELENOT ADGRE1 ZC3H15 DRG2 IQCE CRYBG3 RPS11 ZFP36L2 GLB1 LAG3 CD200 SLC30A9 ZSWIM1 ARHGAP10 ATXN1 SPMAP2 CEACAM18 GABRD POGLUT1 SLC71A2 UBE3A RNF212B NACC2 TTLL4 PACSIN1 PDPN ANKLE2 SIPA1 CLIP1 RGPD2 PVALB RBM15B PDCD1 FAM168A TBCE STON1 CABCOCO1 SLC67A1 LMO4 IL10RB TVP23C PSMC2 HID1 DEGS2 CCNB2 HK1 TIAM1 COL4A4 DGKB RPL37 ZNF394 DSG2 TMEM121 STXBP5L RBM4 PRPF39 NFATC2 STX11 CIMAP1B NALF2 GGT1 VMA21 SRP54 SNX25 DPY30 XPOT ANKRD12 SLC9A2 ADTRP SNX9 RERE FRY TRAF5 TIMD4 VPS37D TBX21 PXDC1 DLGAP2 FTH1 NCOR2 ANKS6 DTWD2 BCL6B MROH8 RNF168 MARCKSL1 TUBB8 RPS6KA3 PPM1F DUT HNRNPUL1 NOS1AP RAB3B NFATC4 LIMS2 USP9X REXO4 FNBP1 SPTAN1 MTNR1B RABAC1 H3-3B AK4 NME1 HRH1 CD63 PHF24 MOB1B SLC27A3 HOXB7 PITX3 ABLIM2 UNC5A CBX7 STXBP3 ANKS3 KAZN SLC9A5 MBP GRM4 RPN1 DPH5 PRR23D2 TSPYL2 TSKS PRMT2 CALN1 CFAP92 CASZ1 USP18 BIRC7 MFHAS1 UGT8 GZF1 WDR88 SCAMP5 RIN3 ZNF232 RNF130 TRIM34 KCTD16 GPKOW HSPB7 MRPL33 MMACHC NDUFAF2 RBM3 ATP1A4 BTBD19 OAZ1 OPTN IKBKG PASK IGDCC3 PTPN7 SERPINB1 DIP2C IGF2BP3 LAMP5 VEGFA NONO PTPN21 PSMC3 MRPL48 ARGLU1 ARL6IP6 ZNF513 RPGRIP1L LPCAT1 SPINK2 SDC1 CPNE2 SPSB4 F13A1 NHS RUSC2 SPOCK2 ATP6AP2 SMAD3 STMND1 TBC1D22A NXPH1 RELT MISP3 APC DLGAP4 KCNK17 ZC3HAV1L ESRRG SLC17A5 TBC1D8 CACNA1A TTBK1 ZNF587 ZMIZ2 COQ8B PREX2 PTCHD4 POLB L3MBTL1 MED4 ZFAND1 OXSR1 ARHGAP9 PCDHA11 PSD CCDC22 ZNF469 ZNF77 SLCO2A1 SMAP2 GALNT9 GNA12 DPH2 TBCD SCML1 ATP6V0E2 ZNF703 ELL CCT3 INPP4B TP73 LAS1L SUPT20H HPS5 FOXN3 TBC1D31 FLYWCH2 SRSF8 PDCD2 PBX1 SLC22A4 AARS1 UXS1 MAGEH1 ROCK1 CERK MLYCD ARHGEF6 ZC4H2 DAD1 PPP2R2A MED13 UTP14A KCTD15 KDM4B CARD11 CLEC11A VPS4A SHD NT5DC2 PTPRS SLAMF8 ARHGEF10L THAP4 LZTS1 FAM156B SSU72 SND1 WSB2 KCNH8 BATF MAEA OPN1SW SLIT3 FH EIF3L FAM3B PRDM13 C2CD5 FRMD3 RGS20 IQSEC2 DCAF12L1 C1orf216 C3orf52 RBFOX3 WNT4 MYO1D ANAPC13 SLITRK2 SUGT1 CILP2 PAK2 UNG GLRB ARL4A ACTL6B JADE2 GDA MRPL24 ZNF451 CDC42SE2 NOVA2 URI1 LPCAT4 RPUSD3 PACRG CYP27C1 RAD21L1 ANKDD1A STK24 ARRDC2 SLC25A13 BHLHE41 ASAP1 MTMR9 ATG4C SOCS3 APTX TACR3 DDX39B TMEM255A IFNG HMGB3 CCDC18 ACSL4 C12orf75 ZNF257 CD58 LIPA ZNF704 TTLL11 SUV39H1 RILPL2 TNFAIP8 ZNF566 CLN5 CMC1 COL4A2 CHORDC1 ELK4 FAM161A MAPK1 RFTN1 TAB2 SSR3 HOXA7 SLC38A12 MAGEE2 TGFB1I1 USP34 ELFN1 CPE PKD2L2 ZNF583 PBXIP1 RPL39 SCFD1 DIXDC1 LRP3 ZNF808 ABCB10 BMX ACTL6A GRB14 TMEM33 S1PR1 ID2 ZDHHC21 AP2B1 PHTF2 MTM1 CLDN34 SHISA5 G0S2 KLK8 GIGYF2 CTR9 SPACA5 RWDD4 ACP7 TRIO RHOT2 OCRL TAFA2 PRPF8 GPR83 PIP4K2B SAE1 PRPS1 FHIT GLCCI1 KCNAB2 FBXL5 PSORS1C1 CARS1 LTBP2 FAM174B GK LGMN NCBP3 RUNX2 MAP3K4 SLC25A25 PHKA2 PRKCQ CYREN SYN1 DPH7 RDX SLC66A2 TMEM259 CYP51A1 BABAM1 MAP7D3 NCAM1 PWWP3A POU5F1 CD247 AKAP13 NXPH4 LMTK1 ABCB9 HDHD3 POM121C PCDHGB2 TLR5 OSBPL1A SHANK2 BTN2A2 ATAT1 TAB3 ERC2 LUZP1 PSMA8 TTC27 FRG2B POU4F3 ARIH2 MAP3K7 CRIP2 SLC17A7 DTX1 SLC25A52 DPPA5 SLC12A6 WBP11 STT3B BRD3OS YAF2 MAP3K7CL BRI3BP TIMM8A NAXD GNL3L YPEL3 UTP25 LY6L SYCP1 CD9 CMTM7 ZNF880 CTSB SFR1 MTHFD1 CPAP TMEM106B SH2D6 CREBL2 MED13L TNS3 SHANK1 ARMC1 RAP1GAP2 CNOT1 ZNF461 RPL7L1 SYNDIG1 ABTB2 TSPAN14 PCDHGA9 DDX28 KLF6 GNA15 PLEKHG4 LAMP1 MEDAG QRFPR SLC10A3 CCDC9 GABARAPL1 CFAP65 TP53INP1 PAMR1 ABCC1 UNC13A NEK8 SORBS3 ARHGAP6 CUTC THAP10 PRCC DUSP16 RBM26 NUTM1 PRCP CIRBP CCM2 ATG16L2 SIL1 PRRT1 PGK1 SCARB1 DTX4 TMEM14C CD5 GZMB GALR1 HSDL2 NOTCH3 BAZ1B TMCO4 HBEGF GARRE1 SIPA1L2 LRTM1 RNF111 ZNF93 ERN1 NDUFV2 NAA20 HMBS TSR2 FAM3A TCF25 NKX6-2 ZMYM2 TMEM171 OSBP2 ADD1 QDPR MSC PLAT SCN8A PHEX EIF2S3 CEMIP2 AGO2 AHCYL1 GBX2 FOXD4L4 GPX7 IFT88 PLD6 ZNF777 ACVR1C AXIN2 MYO1F FZD5 PDCD10 HYOU1 MYOM2 HOXD9 HOPX IDS MEGF6 MAP3K8 GRK6 ZAP70 FERD3L VOPP1 DHRS11 NME5 GSE1 CD36 TSNARE1 ZNF264 DLK1 KIAA1614 SNRPN UST LENG8 SERINC5 CLDN12 RBM10 ZNF764 PRKCB GPBP1 HNRNPLL IL1RAPL2 EFNB1 MECP2 PAX7 RBFOX1 ZFP36L1 SDF4 AIP SH2B1 ALDH2 RAPGEF1 RPS9 SPATS2 HOXA5 INPP5B STARD9 GPR15LG SRSF3 ZNF253 SLC9A6 RANBP2 SPPL2A FAM24B SNAP25 DCLK3 INTS6L DOCK3 KIF26B AMBRA1 CLCN3 PCLAF UTS2B AMMECR1 LHFPL2 LCN15 COQ5 LRAT SAR1B ADCY4 WDR59 VCPKMT DYNLT3 LMNA USP28 PJA1 NEIL3 GCC2 CSTF2 AACS EPPK1 H4C9 BNIP1 AFAP1 GPR137 FGF20 MYOM3 EGLN3 PIANP LATS1 NTRK2 SIAH1 TRAF3 GLB1L2 NPAS1 ZSCAN5A SNX11 RMI2 LRP2 HLA-DQB2 TRRAP COL4A3 ZHX1 NAP1L2 POLR3A FTO ASF1A PRLR SLC15A1 NMT2 GPX1 ZNRF1 PLEKHA2 RUNX1 MCM9 TMEM131 CDKN1A UBA1 SP140L ACSL5 TFF1 PRDM16 GRB7 DTX3L ITGBL1 TP53TG3D IZUMO2 HPDL MAP4K4 GPR19 EIF4E3 ANO4 FOCAD UPP1 BRDT PMVK OGDH SLC16A2 SLC25A44 PPP1R37 ALG8 PLEKHG1 TIRAP VPS13B VRK1 MSRB2 ELMOD3 ZNF251 DCDC2C CIROZ GIGYF1 ESYT2 ZXDA PRKCZ RPL27 CD44 MED15 RPTOR PRDM2 USP29 INPP5F GRID1 EPHB3 SAMHD1 DCAF12L2 AKAP11 NAA10 LIMS1 HELLS PODNL1 FCGBP CLBA1 UHRF2 C8orf33 ZNHIT6 ICA1L FBXO31 NCOR1 RUFY1 SEMA6A CCNF ITGB7 AKT2 WNK3 AGMAT PCSK1N TRAPPC2 MGA CYP2A7 TSPAN17 ZDHHC9 MID1IP1 POLA1 ACKR3 TOM1 MAMLD1 RSRP1 SOX17 PLCB1 DDX23 OLR1 PUF60 GFI1 HAUS8 HNRNPH3 PGRMC1 TRPS1 PEAR1 TBC1D14 SPRED2 MOCS1 ENPP7 GNGT2 KIAA0040 PM20D1 SYCP2 PRSS51 GPX5 PRAMEF9 METTL25B RRP12 KCNK5 TRIM58 CD226 UXT DUSP15 EIF2AK1 GOLGA4 DOCK11 RBM5 DDX56 GRK2 EAPP EPHA6 FRMPD3 TBL3 LIN28A FDFT1 SLTM TEKTL1 SP1 NKAIN4 RANBP3 IRF5 GGA3 SPATA2L VIPR2 ATP11C UBAC1 HPS1 BHLHE23 LDHAL6A RIT1 STOX2 RARA BANP WTAP MTURN SH3TC1 MAFF PDK3 BSG UQCRH ELAVL2 TCF4 LPAR5 VPS26C C1GALT1C1L CLIP4 TANGO2 ST8SIA1 LSM4 JMJD4 CLTC C11orf87 IGSF10 LANCL3 NRG1 USE1 GMNC PIDD1 RNF115 ZNF727 SLC23A2 TJP2 MOB3A MARCHF9 ARMC7 PRKACA CD6 RGMA LCOR COA7 JAK3 DIPK1C FZD2 SMNDC1 TMTC1 TMEM170B NCOA2 ATOSB ZMYM3 ATL1 TCF7L2 TMC1 DOHH SCAMP3 SASH3 F11 LHX5 ZBED8L PTPN13 ZDHHC19 SKI SIPA1L3 LAGE3 HTR2C TNFRSF1B APOBEC3D PTPN2 TNFRSF4 DLG5 ZNF341

Column: IMCB-104-7-s002.xlsx-Supplementary_table_6-Unnamed_14
Genes (1221): TMEM170B HID1 KRTAP5-1 TRIM68 CHD2 SLC15A1 SPINK2 AKAP13 SYCP2 BRD3OS UNG PAK2 USP34 SP140L UHRF2 BTBD19 FOXN3 ZFX HPS5 HTR2C ICA1L SCARB1 MAP3K8 SHANK2 SPOP ZNF264 SPIN2B SH2B2 TSR2 UTP25 ADD1 SCAMP5 PRDX4 RIN3 SMAP2 KAZN DOCK11 MED13 TMEM106B ZAP70 PCSK1N IKBKG ID2 KBTBD6 CREBL2 ALDH2 AACS SH3KBP1 CMTM7 PRRT1 SUV39H1 SLC67A1 SEMA5A JADE2 CTNND1 ARIH2 PDCD2 RUFY1 SLC25A25 INPP4A ESRRG OGDH LAMP1 STOX2 TAB2 TMEM131 CSPP1 DGKB GALR1 MRPL33 ACP7 FGF20 GRIN2B SRSF8 CASZ1 IPCEF1 GRK6 SLC25A53 GTPBP1 ARHGAP9 FZD2 PIDD1 SAE1 CISD2 CENPS-CORT IGSF10 SQOR RBM6 ELAVL2 PUF60 MTA2 NLRP3 MATN1 POTEC TTLL4 ZSWIM1 ZNF484 RAB3B DDX28 SLC71A2 LENG8 SIPA1L1 SYCP1 TMC1 BHLHE23 CD5 SDF4 TMEM200C ZNF469 TMED1 TTBK1 DUSP16 DISP1 LAS1L TAB3 ACLY MAGED1 MSRB2 ENPP7 FOCAD SCML1 FTH1 MAFF TMTC1 GBX2 TRIM34 GRB7 KLF6 NRROS THAP4 PAMR1 EIF3L SAR1B OPN1SW NME5 RBMX ADARB2 VPS4A GABARAP AHCYL1 ATP6AP2 XKR5 APC INPP5F FAM117A RBM46 DTX3L DRC9 VPS37D TEKTL1 RBM10 SLC12A7 BLOC1S4 ATXN1 INTS1 ZNF808 FRG2B TBCD PIP4K2B HBEGF TACR3 PCDHGB2 SH2D6 EPHB3 DPH2 SLTM STXBP3 IL6R ZNF93 GNL3L PBXIP1 NOTCH3 PCDHGA9 NKAIN2 PLD6 ABLIM2 DACT2 PPM1F MED12L ZFP36L2 EVL ZHX1 ARMC1 PSMA8 HOXA5 NFATC1 FYN ADGRB1 CBX7 ATP13A1 TOM1 EPHA6 ABCB10 RPUSD3 MED4 NALF2 TEKT4 LUZP1 TIMM17B GARRE1 TBCA MFHAS1 SLC38A9 MOCS1 SRF HNRNPLL ZDHHC19 IRF5 LRRTM3 SLAMF8 FRY PRKCB CALN1 CENPI STARD9 SP1 DLG4 PSMC2 TIGIT SLC66A2 ZC3HAV1L CYREN USP18 GRK2 BABAM1 SERINC5 SGCE CD37 CCNF CD9 SLC25A13 USE1 CYP51A1 SIPA1 DIP2C DGKK MAP3K4 LMTK1 FAM110C GNA15 TIMD4 SUGT1 TBC1D31 NAA20 PBX1 TCF20 NKX2-3 DPH5 KDM4B H3-3B PDSS1 SSU72 DCP2 WNT4 SYN1 SPPL2A SLC9A6 HNRNPUL1 TMED4 ACSL4 STX11 GLB1 TBC1D2B ZACN SEMA6A GALNT9 SETDB1 RGPD2 CLTC DRG2 TBC1D8 TNFSF8 NCAPG2 ABCB9 LIPA SYP ZNF253 DUSP15 VIPR2 LRRC20 C3orf52 FAM3B ARL4A CNOT1 SLCO2A1 FHIT TMEM18 WDR70 FOXD4L4 CIROZ DDX56 FERD3L USP9X GALM PTPN21 WSB2 PRPS2 QDPR VPS26C HOXA7 CPNE2 ANK1 ATP23 TRAPPC2 NAXD LCOR RARA AP2B1 GCC2 STON1 IQCE RNF212B CILP2 MCM9 KCNK5 ZNF43 L3MBTL1 KCNK17 ZNF880 NEK8 RNF168 MAEA CFAP65 PRDM13 NEXMIF PRKACA ZNF592 KIF26B NLRP1 MED15 B3GNT3 SMNDC1 EAPP ZDHHC21 TGFB1I1 VRK1 AKT2 EIF2S3 PHF8 CDKN1A TSPAN6 PDE1C KIRREL1 SLC17A7 GRID1 PASK PDCD10 CASK ANKRD12 DTX1 TTLL11 DRD4 GATA2 SPSB4 SDC1 CXorf58 RPS11 HELLS GNGT2 LIMS2 ARHGAP6 GZMB MAPK1 APEX2 MEGF6 BMX SHANK1 SASH3 ZFP36L1 BHLHE41 KLHL34 NTRK2 RBM3 WNT7A MAMLD1 HAUS8 GSE1 CLDN3 RPGRIP1L ST8SIA1 NOS1AP PMVK LATS1 KDF1 EIF4E3 PHF24 C2CD5 ZNF414 RPS6 DAD1 UBE3A IL1RAPL2 SLIT3 UNC13A ETV6 ACKR3 UBAC1 C11orf87 ZNF789 ABTB2 HPDL SLITRK2 PLIN2 ACTL6A PTPN13 CACNA1C NKX6-2 SUPT20H GIGYF2 TBC1D13 AARS1 TNFRSF4 PRCP MRPL48 ELK4 TSKS RILPL2 ASB2 FBXO31 PLAT RDX LZTS1 HDX CLEC11A ZC3H15 NRG1 WDR88 SPRED2 APOBEC3D IDS SACK1H RGS20 F11 CENPVL3 TRAF5 TBC1D19 POU5F1 BRI3BP RHOT2 LDHAL6A BTN2A2 TBC1D22A SPATS2 PGRMC1 MAP3K7CL ASF1A VPS13B ELN LHFPL2 AKAP11 PRDM2 MAP2K4 EIF4ENIF1 SNRPN DYNLT3 GGT1 PTGS1 LIMS1 RIT1 ZDHHC9 PARP16 P3H2 FNTA CACNA1A ACTL6B LRAT DCDC2C HMGN1 RPL37 PACSIN1 MECP2 GFI1 SERPINB1 UQCRH PRLR GPR137 MAP3K7 COQ5 LRP2 DDX23 SH2B1 RUNX2 AMMECR1 HSPB6 CMC1 SFI1 YPEL3 TRPS1 ZW10 CSTF2 SCFD1 CIRBP CARD11 DKC1 LSM4 OSBP2 ZNF57 IGDCC3 TNFSF12 SEC14L1 GRB14 PDK3 KIAA0040 INPP4B SLC30A9 ZNF77 SMC5 TLK2 TNS3 BARX2 ESYT2 LY6L ACTR3B ITGB1BP1 SBNO2 ANKS6 ZNF236 AXIN2 TNFRSF1B CD63 LRIG1 ASAP1 CHST1 MAFG PPP1R37 RAP1GDS1 COL4A3 FAM156B RBM4 PRAMEF9 ZNF398 WDR86 UGT8 RBFOX3 DHRS11 NAA10 GLRB ZFAND1 MEST GNAQ TP73 MTM1 MID1IP1 TUBB8 FH RBBP7 RAD21L1 DAB2IP BLTP2 POLB NOTCH2 RCAN3 INPP5B GABRD ADAR TCF25 CMTM6 NDUFA1 DHX16 PRKCZ METTL25B MED13L TANGO2 HOPX ZXDA SPINK9 TCF4 TMEM255A PDCD1 CYRIB FAM9A PTPN2 TP53INP1 DLG5 DSG2 KIF22 IKZF3 PLCB1 SLC15A4 ZNF587 HLX TVP23C RFTN1 C11orf21 MYL5 GZF1 SP3 PRR23D2 RPL19 TBC1D7 CPAP NKX1-1 KIAA1614 WBP11 TYSND1 CYP2A7 FRMPD3 COA7 ZNF703 XPOT TMEM164 SLC25A36 ANKS3 PEAR1 ARGLU1 PREX2 SOX17 ITGB7 ATP5PD PDE9A KCNA6 SSR3 NT5DC2 SEPTIN9 HNRNPH3 SBF1 GABARAPL1 CTDSP2 TBXAS1 IL12RB2 RNF130 SCAMP3 NCAM1 XKRX DCTN5 DOLK TMEM63C TCF7L2 ATOSB NME3 STT3B BATF RPL7L1 PLEKHG1 TRIM58 SH3TC1 BIRC7 SLC12A6 LONRF3 AMZ1 MSC SNX11 RUSC2 NONO DAG1 NADSYN1 TRIO ZNF496 CCT3 NFATC4 NUDT18 MAP1LC3B ALG8 VKORC1L1 FAM24B TBL3 AGMAT TBCE ZNF707 HYOU1 GLIS2 AGO2 NCOR1 CASD1 JMJD4 PLEC F13A1 MIER1 GRN FZD5 ELL DHRS4L2 OPTN DPH7 PM20D1 HRH1 PLEKHG4 MOB3A ACSL5 GMNC SPATA13 ZSCAN5A PSME3IP1 ARHGAP4 NDUFV2 ZNF233 ACVR1C POU4F3 IZUMO2 ATG16L2 BANP S100A2 PVALB RPL39 TRRAP NXPH4 SHD AIP CLDN12 RERE FRMD3 ATP11C PYM1 NMRAL1 RRP12 NKAIN4 RNF220 TMLHE ZNF232 BSG LANCL3 CARS1 PIANP SCN8A SLC9A2 RPTOR JADE3 SLC9A5 ZNF257 CD36 DPY30 FCGBP ZNF696 POM121C FDFT1 LMNA DLGAP4 PHKA2 ZNHIT6 PHEX JPH3 GPBP1 AP1G1 C1GALT1C1L NPAS1 POLR3A TSPAN31 LMO4 CFAP92 THAP10 SNX25 ZMYM3 ZMIZ2 TMEM259 PTCHD4 MYOM2 PEX10 HMBS DCAF12L2 DOHH MBP PIM1 GPR15LG COL4A2 LHX5 SLC7A1 GSPT1 PHTF2 ZC4H2 FKBP5 SUN5 ACSS3 IGF1R LIN28A TMEM14C KCTD14 LAMP2 CRIP2 LPCAT4 GPX5 ANKDD1A GPX1 HPS1 C1orf216 AFAP1 USP29 MAPRE1 WNK2 SELENOT ATAT1 CLN5 PHACTR2 HMGB3 SHISA5 ATL1 LAG3 GPR19 UBR5 PTPN7 TSPAN17 UST PPARGC1B NUTM1 PKD2L2 UXT POTEB ARL6IP6 RIPOR2 CUTC RABAC1 RMI2 LRP3 SYPL2 SIPA1L2 LAMP5 RAPGEF1 ZNF727 SPATA2L HOXB2 ATP1A4 OLR1 FBRS MTHFD1 SND1 DLK1 HSDL2 ZNF394 SPTAN1 LGMN GDI1 CCSAP MAGEE2 RALGDS FBXL5 OTUD5 GK GSPT2 BNIP1 ANKRD36B HSPA9 ELFN1 TP53TG3D CLASP1 CCDC9 CD44 LPCAT1 TSPAN14 STK10 NCOR2 RPLP1 TTC27 KCNH2 TIAM1 ATRX CLBA1 RUNX1 TIMM8A EIF2AK1 NACC2 CREM TAFA2 TSNARE1 ACO1 GON4L MAGEH1 HLA-DQB2 PSORS1C1 PRPF39 ANAPC13 VOPP1 VAMP3 WTAP PSD RGMA PAG1 ARHGEF6 RBM15B VCPKMT SAMHD1 KCTD16 WNT7B SMURF1 ZNF704 VEGFA MAT2B MTNR1B ZNF251 PACRG MAP7D3 BAZ1B CLIP1 AMN1 PRPF8 ZNF341 TMEM132B DPPA5 SLC38A12 NAPG MOB1B UPP1 TTC9 DTX4 ATG4C PRAF2 SLC27A3 POGLUT1 S100A7A RBM5 NEIL3 ZNF333 ERC2 CTSB CTR9 TNS1 TJP2 ELMO1 ITGBL1 ENPP6 PRSS51 TRAF3 GPX7 REXO4 PLEKHA4 ZBTB38 RASSF5 B3GNT8 ZNF566 GIGYF1 TCP11L1 NME1 SRP54 ZNRF1 SRSF3 SNAP25 MPV17L2 WDR59 OXSR1 ROCK1 DCLK3 GOT2 PODNL1 MACF1 FBLN5 RNF111 ZDHHC17 SPOCK2 NAALADL1 CPE VMA21 DIXDC1 CD58 MARS2 PRPS1 CABCOCO1 UHRF1 ERN1 TSPYL2 GPKOW UCKL1 CD200 UBA1 TFF1 CCDC22 SLC3A2 LDLRAD4 PCLAF SYNDIG1 CIMAP1B ZFHX3 CEMIP2 PDHA1 AMBRA1 PCDHB16 NXPH1 GLB1L2 RELT ZNF184 SIRAL2 CEACAM18 IL10RB WNK3 CLDN34 NOVA2 ICA1 TMEM33 STK24 JAK3 HK1 PRMT2 DTWD2 UCK2 FXR2 ZNF41 KLK8 CNNM4 FNDC10 RPS6KA3 C12orf75 OAZ1 CD247 S1PR1 UNC5A STMND1 EPPK1 AMZ2 MTURN UBOX5 TIRAP LINS1 RANBP3 LTBP2 ZNF461 TLR5 GGA3 CLIP4 FAM3A SLC25A14 PRORP KCNQ2 HDHD3 DCAF12L1 SLC25A52 URI1 TMEM171 GDA SORBS3 COQ8B ARHGAP10 MRPL24 LZTFL1 TG TTLL5 RNF115 PHF2 PITX3 ZNF451 DIPK1C CTLA4 TET3 G0S2 DCP1B NCBP3 TMEM121 PXDC1 TRIM41 ZZEF1 AK4 PRKACB COL4A4 LDOC1 RBM26 YBEY RWDD4 MESP2 FLYWCH2 PTPRS CHIT1 RANBP2 SIL1 OCRL NCOA2 DEGS2 JCAD ABCC1 TMEM254 CFAP95 POLA1 NAP1L2 FAM161A KCNH8 RSRP1 PHF12 BCL6B FNBP1 PDPN PPP2R2A UTS2B TBC1D14 UTP14A LCN15 ZBED8L ATP5F1A SLC23A2 SFR1 CCR4 IFNG PRCC PPIL1 SCN5A ARHGEF10L HOXD9 YAF2 MYO1F SPMAP2 SLC17A5 CD6 BPGM RPL27 KMT5A CHORDC1 CERK SOCS3 TMCO4 ATP6V0E2 ZMYM2 INO80 CD226 IGF2BP3 FAM174B H4C9 RPN1 DDX39B ELL3 GOLGA4 MGA GLCCI1 MROH8 MARCHF9 RAB5IF PDZD4 CDC42SE2 ARRDC2 DOCK3 ARMC7 CRYBG3 ADCY4 USP28 ZNF583 ADGRE1 PCDHA11 MYOM3 ZNF764 RAP1GAP2 NCCRP1 SMIM17 NHS SMAD3 CCL4 MLYCD DDX19B BRDT NEDD4L HOXB7 NMT2 DUT PRDM16 FAM168A SPACA5 SIPA1L3 C8orf33 DDX3X ALKBH5 KCNAB2 GNA12 HSPB7 RPS9 CYP27C1 LRTM1 OSBPL1A SLC16A2 SLC10A3 CCDC18 CCNB2 TOE1 MTMR9 MEDAG POU3F2 MYO1D PSMC3 SKI TNFAIP8 SIAH1 LAGE3 GPR83 ANO4 CLCN3 SLC22A4 APTX PJA1 TASOR NDUFAF2 LPAR5 GPATCH8 MMACHC ADTRP GRM4 THAP7 ELMOD3 EFNB1 IFT88 ZNF777 EGLN3 PRDM14 STXBP5L MARCKSL1 CCM2 SNX9 PLEKHA2 ANKLE2 PRSS16 SMCO4 MISP3 RBFOX1 NFATC2 RPA3 IQSEC2 KDM4A ZNF449 HMOX2 SLC25A44 RXRA TBX21 MAP4K4 PRKG2 INTS6L ZNF513 MAF ERCC6L RUNX3 MZF1 PAX7 DLGAP2 CHSY1 UXS1 FTO KCTD15 PGK1 GRB10 QRFPR HSD17B12 PRKCQ

Column: IMCB-104-7-s002.xlsx-Supplementary_table_14-Supplementary_table_14_Primer_sequences_used_for_cloning_of_the_DMRs_into_the_plasmid_pCpGL-mcs-basic
Genes (8): TNFRSF4 TIGIT SRSF7 SLAMF7 PDCD1 SLAMF8 GSPT1 ZBTB38
